Paper: PMC8207569
Gene lists read by software from the paper's tables and supplementary files (Rummagene). Names were converted to human gene symbols, whatever the organism studied; row order is not kept.

Column: 12974_2021_2191_MOESM2_ESM.xlsx-SupplementalTable1_10-Â_2000-2020_QIAGEN_All_rights_reserved
Caption: a barcode enrichment plot for the pathway (Fig. 1B, see Additional Files 1 and **2**)  Additional file 2. Excel workbook containing Supplemental Tables 1.1–1.10
Genes (474): AARS1, ACKR3, ACOX1, ACTB, ACTC1, ADGRB1, ADM2, ADRA1B, ADRB2, ADRB3, AGTR2, AHRR, AKR1B1, AKT2, AMOT, APH1A, APOC3, AQP4, AREG, ARRB2, ASAP1, ATE1, ATF2, ATR, ATXN3, AXIN1, AZGP1, BAG2, BCAR1, BCL2L12, BCL6, BDNF, BHLHA15, BLM, BMI1, BMP7, BOP1, BSCL2, BTK, BUB1, BUB3, C10orf71, C2CD5, CABIN1, CACNA1D, CASP1, CASP6, CASQ2, CAST, CASZ1, CCM2, CCN4, CCN6, CCNA2, CCNC, CCND2, CCNG1, CCR5, CCR7, CD55, CD6, CD70, CDC25B, CDCP1, CDH2, CHGA, COL6A1, COPS2, CREBZF, CRK, CSHL1, CSRP3, CTSV, CUL3, CUL7, CXCL1, CXCL9, CXCR4, CYP19A1, CYP1A1, CYP3A5, CYTIP, DAZAP2, DCTN1, DDIT4, DDX43, DGKE, DHCR24, DMD, DNAJA1, DNAJB1, DNMT3A, DNMT3B, DRD4, DSPP, DUSP1, DUSP10, DUSP2, DUSP6, DUSP8, E2F1, ECD, EFNB3, EID1, EID2, EIF2AK2, ELAVL1, ELL, ELOVL5, EP300, EPAS1, EPC1, EPHX2, ERBB4, ERFE, ESRRA, ETV6, F2RL2, FARP1, FBLN5, FBXO2, FBXO5, FCGRT, FFAR1, FFAR2, FGF1, FGF4, FHL1, FHOD1, FKBP1A, FKBP1B, FLCN, FNDC5, FOXA2, FOXM1, FOXO1, FST, FSTL1, FTO, GABPA, GAS6, GATA4, GBA1, GCG, GDF7, GIP, GNLY, GNRH1, GP1BB, GPR39, GPS2, GRIN2B, GRIP1, GRK5, H1-3, H2AX, HAND2, HAVCR1, HDAC10, HDAC4, HECTD1, HES1, HEY2, HMGA2, HMOX1, HNF1A, HOXA1, HOXA10, HPSE, HSD11B2, HSP90AA1, HSPB6, ICMT, IFI6, IFNB1, IFT57, IFT88, IGF2, IGFBP5, IL15, IL1A, IL21R, IL22, IL5, IL6, IL6ST, INPP1, INSIG1, INSR, IP6K2, IRF1, IRS2, JAK2, JDP2, KALRN, KDM5A, KDM6A, KRIT1, LAMP2, LDLR, LIMK1, LIPC, LIPG, LMNA, LPAR5, LPIN1, LPL, LRRC8C, LRSAM1, LTK, MAF, MAP2, MAP2K3, MAP3K10, MAP3K11, MAP3K4, MAP3K5, MAP3K6, MAP3K8, MAPK9, MAPKAPK5, MAT1A, MC1R, MED12, MED13, MED14, MED28, MEF2B, MEF2C, MEX3A, MGP, MLH1, MLXIPL, MOB1A, MSTN, MTPN, MYBPC3, MYCBP2, MYH1, MYLIP, MYOCD, MYOD1, MYOG, MYZAP, NDRG1, NEB, NEU4, NF1, NFIA, NFKB1, NKX2-5, NOP53, NOS2, NOX3, NPC1, NQO1, NR1D2, NR1I2, NR3C2, NR4A3, NTN4, NTRK3, NUMB, OLFM2, OPN3, OSMR, PAK3, PAK4, PALLD, PANX3, PARK7, PARP1, PARP2, PARPBP, PAX3, PDCD4, PDE3A, PEA15, PFKFB1, PFN1, PGK1, PJA2, PKM, PKN1, PKN2, PLAG1, PLAUR, PLCB3, PLEC, PLEKHG6, PLK3, PLN, PMAIP1, PPARGC1A, PPARGC1B, PPID, PPM1A, PPM1L, PPP2CA, PPP3CA, PPP3CB, PPP5C, PRKAR2A, PRKCB, PRKDC, PRKN, PRLR, PRMT1, PROCR, PROX1, PSEN2, PSMC5, PTAFR, PTCH1, PTGFR, PTGIS, PTGR2, PTGS2, PTK2B, PTPN1, PTPN5, PTPRN2, PXN, RAC1, RAC2, RALA, RAP1A, RAP2A, RAPGEF5, RB1, RBBP4, RBM3, RBM4B, RCAN1, RCAN2, RCE1, RCHY1, RETSAT, RFFL, RGL2, RGS16, RGS4, RIT1, RNF114, RNF19A, RNF43, RPE65, RPL11, RPS6KA3, RRAD, RTN4, RUNX3, S100A10, S100A11, S100A4, S100A6, S100B, SAP30, SCD, SCGB3A2, SCP2, SCT, SELE, SERPINA1, SERPINC1, SETD3, SGMS2, SH2B2, SH2B3, SIAH2, SIRPA, SIRT5, SIRT7, SIT1, SKIL, SKP2, SLC27A5, SLC28A2, SLC9A1, SLCO1B3, SMAD1, SMAD3, SMAD4, SMARCA2, SMARCA4, SMARCB1, SMARCD1, SMG1, SMTNL1, SNCA, SOCS1, SOCS6, SOD3, SOST, SOX15, SOX6, SOX9, SPN, SRA1, SREBF1, SRF, SRFBP1, SRP54, SST, STAT5A, STAT5B, STIM2, STK11, STK40, STRA6, SUCNR1, SUPT16H, SUZ12, SYK, TAB1, TADA3, TAF1, TAF11, TAF12, TAF13, TAOK2, TARBP2, TBX5, TCL1A, TEAD1, TEAD3, TEAD4, TFDP1, TGIF1, THBS4, THRA, TIAM1, TLE3, TMOD1, TMSB4X, TNFRSF12A, TNFRSF6B, TNFSF10, TNFSF12, TNRC6A, TOPBP1, TP53, TP73, TRAF2, TRAT1, TRDN, TRIM27, TRIM28, TRIO, TSLP, TTN, TWIST1, TWIST2, TXN, TXNRD1, UBA2, UCHL1, UCP1, UCP2, UNC5A, USP44, USP7, UTRN, VRK2, WIF1, WNT1, WRN, XDH, XRCC1, YWHAG, YWHAQ, ZBTB16, ZNRF3, ZYX

Column: 12974_2021_Article_2191.nxml--Cytokine
Caption: which could explain the observed transcriptomic changes [62]. As Ager was deleted solely in Cx**3**  Causal network analysis utilizing SOD1G93A Agerfl/fl Cx3cr1Cre/+ and SOD1G93A Ager+/+ Cx3cr1Cre/+ differentially expressed genesCXCL1CXCL9IL3TSLPIL5IFNA1/IFNA13IL22CD70IL1AIL15WNT1IFNB1TNFSF10IL6TNFSF12
Genes (14): CD70, CXCL1, CXCL9, IFNB1, IL15, IL1A, IL22, IL3, IL5, IL6, TNFSF10, TNFSF12, TSLP, WNT1
